Source: Rummagene, which extracts columns of genes from supplementary tables. Genes are given as human symbols even where the study used another organism, and not in the table's order.

Genes (8): CD48, CD80, CD244, TIGIT, CD86, PVR, CTLA4, PDCD1
Column: v1.xml-Table_1-Receptor; v1.xml-Table_1-Unnamed_3

Paper: PMC5444293
